Gene lists read by software from the paper's tables and supplementary files (Rummagene). Names were converted to human gene symbols, whatever the organism studied; row order is not kept.

Genes (13): BRD4 E2F1 EP300 ESRRB KLF4 MED1 MED12 MYC NANOG POU5F1 SMARCA4 SOX2 TFCP2L1
Column: Supplemental_tables.xlsx-Table_S1-Unnamed_0
Caption: genes are those essential to cellular functions, including mRNA splicing, translation, cell division, etc. (**Supplemental Table S2**)

Genes (179): ARID3A ARID4B ARID5B ASH2L ATF1 ATF3 ATF4 BACH1 BHLHE40 BMI1 BRCA1 BRD4 CBX1 CBX5 CEBPA CEBPB CEBPD CEBPG CEBPZ CHD2 CIZ1 CREB1 CREM CTCF CUX1 DMAP1 DNMT3B DRAP1 ELF3 EP300 ERF ESRRA ETV4 EZH2 FOS FOSL2 FOXA1 FOXA2 FOXA3 FOXK1 FOXO1 FOXP1 GABPA GATA4 GATAD1 GATAD2A GMEB2 HBP1 HCFC1 HDAC2 HHEX HLF HMG20A HMGXB3 HMGXB4 HNF1A HNF4A HNF4G HOMEZ HSF1 IRF3 JUN JUND KAT2B KAT7 KAT8 KDM1A KDM2A KDM3A KDM6A KLF10 KLF11 KLF16 KLF9 KMT2B MAFF MAFK MAX MAZ MBD4 MIER2 MIER3 MIXL1 MLX MTA1 MXD4 MXI1 MYBL2 MYC NFE2L2 NFIC NFIL3 NFYC NR1H2 NR2C2 NR2F1 NR2F2 NR2F6 NR3C1 NRF1 PBX2 POLR2A PRDM10 PROX1 RAD21 RARA RCOR1 RCOR2 RERE REST RFX5 RFXANK RING1 RUVBL1 RXRA RXRB SAP130 SIN3A SIN3B SLC30A9 SMC3 SOX13 SOX5 SP1 SP2 SP5 SREBF1 SRF SSRP1 SUZ12 TAF1 TBL1XR1 TBP TCF12 TCF25 TCF7 TCF7L2 TEAD1 TEAD3 TEAD4 TFAP4 TFDP1 TFE3 TGIF2 THAP11 THRB TUT4 UBP1 USF1 USF2 YY1 ZBTB21 ZBTB26 ZBTB33 ZBTB7A ZC3H4 ZEB1 ZFP64 ZGPAT ZHX2 ZKSCAN8 ZMYM3 ZNF12 ZNF143 ZNF189 ZNF219 ZNF274 ZNF281 ZNF3 ZNF331 ZNF335 ZNF384 ZNF48 ZNF511 ZNF580 ZNF644 ZNF652 ZNF792 ZSCAN9
Column: Supplemental_tables.xlsx-Table_S1-Unnamed_11
Caption: genes are those essential to cellular functions, including mRNA splicing, translation, cell division, etc. (**Supplemental Table S2**)

Paper: PMC10691539
